Paper: PMC3602074
Gene lists read by software from the paper's tables and supplementary files (Rummagene). Names were converted to human gene symbols, whatever the organism studied; row order is not kept.

Column: 1742-4682-10-18.nxml--Atoms_1
Genes (6): C2, C3, C4A, C5, C6, C7
